Paper: PMC3288791
Gene lists read by software from the paper's tables and supplementary files (Rummagene). Names were converted to human gene symbols, whatever the organism studied; row order is not kept.

Column: v1.xml-Table_2-Unnamed_0
Genes (8): HLA-DRB1, HLA-DQB1, HLA-B, HLA-A, HLA-C, HLA-DQA1, HLA-DPB1, HLA-DPA1
